Paper: PMC5840762
Gene lists read by software from the paper's tables and supplementary files (Rummagene). Names were converted to human gene symbols, whatever the organism studied; row order is not kept.

Column: ol-15-04-5027.nxml--Biomarkers
Caption: pathways were collected and a total of 18 DEGs were identified as prognostic biomarkers (**Table II**)  DEGs identified as prognostic biomarkers based on the significant pathwaysTCF7L2APCLEF1CCNE1SKP2FZD7PLK1BCL2PSME4PDSS1PRKDCTTKMCM4PGRPSMA7MDM2LAMB2PSMD7
Genes (18): APC BCL2 CCNE1 FZD7 LAMB2 LEF1 MCM4 MDM2 PDSS1 PGR PLK1 PRKDC PSMA7 PSMD7 PSME4 SKP2 TCF7L2 TTK
